Paper: PMC13670337 (part 2 of 2)
Source: Rummagene, which extracts columns of genes from supplementary tables. Genes are given as human symbols even where the study used another organism, and not in the table's order.

Column: ao6c07355_si_003.xlsx-Deletion_of_orthologues-Insomnia_Target
Genes (1763): AADAT, AANAT, ABCB10, ABCB11, ABCB4, ABCB6, ABCB7, ABCC1, ABCC2, ABCC3, ABCC4, ABCC6, ABCC8, ABCG5, ABCG8, ABHD1, ABHD10, ABHD11, ABHD13, ABHD14A, ABHD14B, ABHD5, ABL1, ABT1, ACAN, ACBD4, ACE, ACE2, ACHE, ACO2, ACTA2, ACTB, ACTR3, ACVRL1, ACY1, ADA2, ADAMTS1, ADAMTS10, ADAMTS14, ADAMTS17, ADAMTS2, ADAMTS4, ADAMTSL4, ADAR, ADARB1, ADCY6, ADCYAP1, ADD1, ADGRG6, ADGRL1, ADGRL3, ADIPOQ, ADO, ADORA2A, ADRA1A, ADRA1B, ADRA1D, ADRA2A, ADRA2B, ADRA2C, ADRB1, ADRB2, ADSL, AFF2, AFG3L2, AFP, AGK, AGL, AGRN, AGT, AGTR2, AGXT, AHDC1, AHR, AHSP, AIF1, AIFM1, AIMP1, AIP, AKT1, ALAD, ALAS1, ALAS2, ALB, ALG11, ALG12, ALMS1, AMACR, AMBRA1, AMD1, AMPH, AMT, ANKMY1, ANKRD52, ANO8, ANPEP, AOX1, AP1S1, AP4B1, AP4E1, AP4M1, APOA1, APOE, APOH, APOL1, APOL2, APP, AQP2, AR, ARAP3, ARB2A, ARG1, ARG2, ARHGEF10L, ARHGEF5, ARIH1, ARRB2, ARSA, ARX, ASAH1, ASCC3, ASGR1, ASL, ASMT, ASPH, ASS1, ASTN2, ASXL1, ASXL3, ATG5, ATG7, ATN1, ATOX1, ATP12A, ATP13A1, ATP13A2, ATP2B2, ATP4A, ATP7A, ATP7B, ATP8B1, ATXN1, ATXN2, ATXN3, ATXN3L, ATXN7, AUTS2, AVP, B2M, B3GAT1, B4GALT7, BAAT, BACE1, BAG5, BAK1, BANK1, BAZ1A, BAZ1B, BAZ2A, BAZ2B, BCKDHB, BCL11B, BCL2, BCL2L1, BCL2L13, BCL7A, BCL7B, BCL7C, BCR, BDNF, BECN1, BEGAIN, BGLAP, BGN, BHLHE41, BICD1, BICD2, BLTP3A, BLVRA, BLVRB, BMAL1, BMI1, BMP2, BMP6, BMPR1B, BMPR2, BNIP3, BNIP3L, BRINP3, BSG, BSND, BTBD9, BTC, BTK, BUD23, BYSL, C12orf57, C19orf12, C1QBP, C1RL, C1S, C2CD2, C3orf62, C3orf70, C9orf72, CA10, CA2, CA5A, CACNA1A, CACNA1C, CACNA1G, CACNA1H, CACNA2D1, CADM2, CALB1, CALB2, CALCA, CALCOCO2, CALM3, CALN1, CALR, CAMK2A, CAMK2G, CANX, CAPN2, CAPRIN1, CASP1, CASP3, CASP6, CASP8, CASR, CASTOR2, CAT, CAV1, CBARP, CBLB, CBS, CCDC106, CCDC148, CCDC160, CCDC68, CCK, CCL2, CCL24, CCL3, CCL4, CCL5, CCN2, CCN3, CCS, CCSER1, CD14, CD163, CD177, CD248, CD276, CD300C, CD302, CD34, CD36, CD4, CD40LG, CD55, CD8A, CDH13, CDH2, CDH5, CDH8, CDIN1, CDK20, CDK2AP1, CDK4, CDK5, CDK5RAP1, CDK5RAP3, CDKL5, CDKN1C, CDKN2A, CDKN3, CEBPD, CEP152, CER1, CFC1, CFDP1, CFH, CFHR1, CFL1, CFL2, CGB3, CHAF1B, CHAT, CHCHD2, CHCHD3, CHD4, CHD7, CHD8, CHERP, CHGA, CHI3L1, CHKB, CHMP2B, CHRM1, CHRM2, CHRM3, CHRM4, CHRM5, CHRNA4, CHRNA7, CHST14, CITED2, CLCN5, CLCNKA, CLCNKB, CLDN10, CLDN11, CLDN16, CLDN19, CLDN3, CLDN4, CLIP1, CLIP2, CLOCK, CLPB, CLPX, CLSTN3, CLU, CNBP, CNIH2, CNKSR2, CNN1, CNNM2, CNOT1, CNR1, CNR2, CNTF, CNTN5, CNTNAP2, COASY, COG5, COL12A1, COL1A1, COL1A2, COL2A1, COL3A1, COL4A1, COL4A2, COL4A4, COL5A1, COL5A2, COL7A1, COL9A3, COMMD1, COMT, COPS7A, COQ8A, COX11, COX17, CP, CPE, CPO, CPOX, CPPED1, CPQ, CPS1, CPSF3, CPT1B, CREB1, CREBBP, CRELD1, CRH, CRHR1, CRP, CRY1, CRY2, CSF3, CSF3R, CSMD3, CSNK1D, CSNK1E, CST3, CTDSP2, CTSB, CTSD, CTSH, CTSL, CTXN2, CUL1, CUL3, CXCL10, CXCL13, CXCR1, CXCR2, CYB561, CYB561D2, CYCS, CYFIP1, CYLD, CYP19A1, CYP1A1, CYP1A2, CYP1B1, CYP24A1, CYP26A1, CYP27A1, CYP27B1, CYP2A6, CYP2B6, CYP2C18, CYP2C19, CYP2C8, CYP2C9, CYP2D6, CYP2E1, CYP3A5, CYP3A7, CYP4B1, CYP51A1, CYP7A1, CYP7B1, CYP8B1, DAB1, DALRD3, DAXX, DBH, DBI, DCAF17, DCAKD, DCC, DCHS1, DCN, DCTN1, DCTN2, DDC, DDIT3, DELE1, DFFB, DGKI, DHFR, DIAPH3, DIS3L, DISC1, DLAT, DLG2, DLG4, DLGAP2, DLK1, DLX5, DLX6, DMAC1, DNAH8, DNAJB1, DNAJB2, DNAJB6, DNAJC1, DNAJC13, DNAJC30, DNAJC5, DNAJC6, DNAL1, DNM1L, DNMT1, DNMT3A, DOCK3, DPP6, DRD1, DRD2, DRD3, DRD4, DRD5, DUSP29, DYNC1H1, DZANK1, EBF3, EDN1, EEF1AKMT3, EFEMP1, EFEMP2, EFNA5, EGF, EHMT1, EIF2AK2, EIF3G, EIF4G1, EIF4H, EIPR1, ELAVL2, ELN, EMG1, ENC1, ENG, ENO2, ENPP2, ENTPD2, EP300, EPHA7, EPO, EPOR, EPX, ERI3, ERLIN2, ERV3-1, ERVFRD-1, ERVW-1, ESD, ESR1, ESS2, ETAA1, ETFA, EXD3, EXOC1L, EYA1, EYA3, EYS, EZH2, F2, F3, F9, FA2H, FAAH, FABP2, FABP6, FAH, FANCE, FARS2, FBLN1, FBLN2, FBLN5, FBN1, FBN2, FBN3, FBXL17, FBXL3, FBXO11, FBXO15, FBXO7, FCHO1, FDFT1, FDX1, FECH, FEN1, FERRY3, FES, FFAR1, FGF12, FGF19, FGF2, FGF21, FGFR3, FGFR4, FIBCD1, FIS1, FIZ1, FKBP10, FKBP14, FKBP6, FKBP8, FKRP, FLNA, FLT3, FLVCR1, FLVCR2, FMNL1, FMOD, FMR1, FN1, FOXE3, FOXH1, FOXP1, FOXP2, FPGT-TNNI3K, FPR2, FRS3, FTL, FUNDC1, FURIN, FUS, FXN, FXR1, FXR2, FXYD2, FZD9, G6PC1, G6PD, GABARAP, GABARAPL1, GABARAPL2, GABBR2, GABRA1, GABRA2, GABRA3, GABRA4, GABRA5, GABRA6, GABRB2, GABRB3, GABRD, GABRG2, GABRG3, GAD1, GAD2, GAK, GAL, GALC, GALE, GALNT11, GALNT17, GALNT2, GALNT9, GALNTL6, GAPDH, GASK1A, GAST, GATA1, GATA4, GBA1, GBA2, GCG, GCK, GDF15, GDF3, GDNF, GFAP, GGT1, GH1, GHRH, GHRL, GIGYF2, GIPR, GJA5, GJB2, GLA, GLB1, GLB1L2, GLIS3, GLP1R, GLS, GLUD1, GM2A, GMPPB, GNAI2, GNAO1, GNAS, GNAT1, GNB5, GNRH1, GNS, GOLGA6A, GOLM1, GP1BA, GPBAR1, GPC3, GPHN, GPR101, GPR139, GPR162, GPR37, GPR50, GPRC5B, GPRIN2, GPT, GPT2, GRIA1, GRIA2, GRIA3, GRIA4, GRIK1, GRIK2, GRIK3, GRIK4, GRIK5, GRIN1, GRIN2A, GRIN2B, GRK6, GRM3, GRM5, GRM7, GRN, GSK3B, GSR, GTF2I, GTF2IRD1, GTF2IRD2, GTF2IRD2B, GZMB, H2AX, HAAO, HACE1, HAMP, HAO1, HAP1, HAPSTR1, HBA1, HCRT, HCRTR1, HCRTR2, HDAC1, HDAC3, HDAC9, HEBP2, HEMK1, HEXA, HEXB, HEXIM1, HEXIM2, HFE, HHLA2, HIF1A, HIGD1A, HIP1, HIVEP1, HLA-A, HLA-DPB1, HLA-DQA1, HLA-DQA2, HLA-DQB1, HLA-DRB1, HLA-E, HLA-G, HMBS, HMGA2, HMGCR, HMOX1, HMOX2, HNF1A, HNF1B, HNMT, HNRNPA1L3, HOXB1, HOXB2, HOXB3, HOXB5, HOXB9, HPD, HPR, HPX, HRH1, HRH2, HRH4, HS6ST3, HSPA4, HSPA8, HSPA9, HSPB1, HSPD1, HSPG2, HTR1A, HTR1B, HTR1D, HTR1F, HTR2A, HTR2B, HTR2C, HTR3A, HTR4, HTR6, HTR7, HTRA1, HTRA2, HTT, HYAL1, HYAL2, HYAL3, IAPP, ICA1, ICAM1, IDH1, IDH2, IDO1, IDUA, IFI44L, IFNA1, IFNA10, IFNA13, IFNA14, IFNA16, IFNA17, IFNA2, IFNA21, IFNA4, IFNA5, IFNA6, IFNA7, IFNA8, IFNB1, IFNG, IFNGR1, IFRD2, IFT54, IFT57, IGF1, IGF2, IGF2BP1, IGFBP2, IGLON5, IHO1, IL10, IL10RA, IL11, IL12B, IL13, IL17A, IL18, IL1A, IL1B, IL1R1, IL2, IL3, IL4, IL6, IMMP2L, INHBE, INKA1, INSL6, INSM1, INSM2, INSYN1, ISL1, ITGA2B, ITGAM, ITGB3, ITIH4, ITPR1, ITPR3, JAG1, JAK1, JAK2, JAK3, JAM3, JMJD8, JPH3, KANSL1, KAT2B, KAT6A, KAT6B, KCNA1, KCNA3, KCNA5, KCNB2, KCND2, KCNH2, KCNIP4, KCNJ1, KCNJ10, KCNJ11, KCNJ16, KCNK3, KCNMA1, KCNMB2, KCNQ2, KCNQ3, KCTD7, KDM4B, KHDRBS1, KIF1A, KIF1C, KIF2A, KIF5B, KIT, KITLG, KLB, KLC1, KLF4, KLF7, KLHDC8B, KLHL3, KMT2A, KMT5A, KMT5B, KMT5C, KNG1, KSR2, L3MBTL4, LAMB2, LARP4, LARS1, LARS2, LAT2, LDHA, LDLR, LECT2, LEP, LGALS4, LGI1, LHFPL6, LIAS, LIMK1, LIMK2, LIN28B, LIPT1, LMLN, LOC105371253, LOC107984365, LOC124901819, LOC124902215, LOC124909461, LOC124909484, LOX, LOXL1, LOXL3, LRMDA, LRP1, LRPPRC, LRRK2, LRRTM4, LSAMP, LTBP1, LTBP2, LTBP3, LTBP4, LTBR, LUM, LY75, MACIR, MAD1L1, MAF, MAFA, MAGED2, MAGI1, MAGI2, MAML1, MAN1A2, MAN2A2, MAOA, MAOB, MAP1A, MAP1B, MAP2, MAP2K1, MAP2K5, MAPKAPK3, MAPRE3, MAPT, MARCHF5, MARCHF7, MARS1, MARS2, MAT2A, MB, MBD6, MBP, MCM9, MCPH1, MDC1, MDGA1, MDH1, MECP2, MED12L, MED13L, MED19, MED20, MED27, MEIS1, MEN1, METTL16, METTL27, MFAP2, MFAP5, MFF, MFN1, MFN2, MICB, MKRN3, MLF2, MLKL, MLLT10, MLN, MLXIP, MLXIPL, MMAB, MMP12, MMP14, MMP2, MMP3, MMP9, MMRN1, MOG, MON1A, MON1B, MPL, MPO, MRGPRX4, MRM2, MSH3, MSH6, MSL2, MSMB, MSRA, MST1R, MSX1, MT-CYB, MT-ND1, MT1E, MTA3, MTERF4, MTF1, MTHFR, MTMR7, MTNR1A, MTNR1B, MTOR, MTR, MTRR, MTUS2, MUL1, MX1, MXD4, MYBPC3, MYC, MYD88, MYH11, MYH14, MYH6, MYH7, MYH9, MYLK, MYO1H, MYO5B, MYOCD, MYOM2, MYT1L, NAA80, NAALADL2, NAB2, NAGS, NAT8, NAV1, NBR1, NCAPD2, NCF1, NCOR1, NDE1, NDFIP1, NDUFA10, NDUFB4, NDUFS4, NEDD4L, NEFL, NEGR1, NEMP1, NES, NEUROD1, NEUROG1, NEUROG3, NF1, NFE2L2, NFIB, NFIL3, NFKB1, NGB, NGF, NGFR, NICN1, NIF3L1, NIPA1, NIPA2, NISCH, NKAIN2, NKX2-5, NLGN1, NLGN4X, NLRP3, NMT1, NMT2, NOL3, NOL4L, NOP2, NOS1, NOS2, NOS3, NOTCH1, NOTCH3, NOX4, NPAS2, NPAS3, NPC1, NPC2, NPIPA2, NPIPA5, NPIPA8, NPPA, NPPB, NPSR1, NPTX2, NPY, NQO2, NR0B2, NR1D1, NR1D2, NR1H4, NR1I2, NR1I3, NR3C1, NR3C2, NR5A2, NRG3, NRTN, NRXN1, NSD1, NSUN2, NSUN3, NSUN4, NSUN5, NSUN6, NSUN7, NT5C3A, NTAN1, NTF3, NTRK1, NTRK2, NTS, OCA2, ODC1, OGA, OGN, OLFM4, OMP, OPN4, OPRD1, OPRM1, OPTN, OR51A2, OR5V1, OR9Q1, ORAI2, ORM1, OTC, OTUD7A, OXSR1, OXT, OXTR, P2RY11, P2RY2, P3H3, P4HB, PABPC4L, PACRG, PAFAH1B1, PAFAH2, PAH, PALS1, PAM, PAN2, PANK2, PARK7, PARL, PARP1, PATJ, PAWR, PAX3, PAX4, PAX6, PAX8, PC, PCBD1, PCDH1, PCDH15, PCDH9, PCDHA9, PCDHB11, PCDHB12, PCDHB13, PCDHB16, PCDHB3, PCDHB4, PCDHB5, PCDHGA2, PCDHGA4, PCDHGA9, PCDHGB3, PCDHGB4, PCDHGB6, PCDHGC4, PCDHGC5, PCSK2, PCSK9, PDE10A, PDE2A, PDE4B, PDE6B, PDGFA, PDGFB, PDHA1, PDHB, PDLIM1, PDX1, PDXDC1, PDYN, PEPD, PER1, PER2, PER3, PERM1, PF4, PGAM5, PGC, PGD, PHB2, PHEX, PHF14, PHF2, PHF21A, PI4K2A, PIANP, PIGK, PIK3C2A, PINK1, PKD1, PKD2, PKLR, PLA2G6, PLA2R1, PLAT, PLCB1, PLCD3, PLCH1, PLCL1, PLLP, PLOD1, PLPP6, PMCH, PML, PNOC, PNPLA3, PODXL, POLA1, POLG, POLI, POLR2L, POM121C, POMC, POMGNT2, PON1, POPDC1, POSTN, PPAN-P2RY11, PPARA, PPARG, PPARGC1A, PPBP, PPIA, PPIG, PPIP5K2, PPOX, PPP1R10, PPP1R1B, PRDM15, PRDM5, PRDM9, PRIM1, PRIMA1, PRKG1, PRKN, PRKRIP1, PRL, PRLR, PRND, PRNP, PROM1, PRPF40A, PRR12, PRRT1, PRRT1B, PSAP, PSD4, PSEN1, PSEN2, PSMC3, PSMD9, PSMF1, PSPH, PTAFR, PTBP1, PTEN, PTGS1, PTGS2, PTH, PTMS, PTPA, PTPN6, PTPRD, PTPRN, PTPRN2, PURG, PVALB, PYDC1, PYY, QARS1, QSOX2, R3HDM2, RAB11B, RAB1B, RAB29, RAB32, RAB39B, RAI1, RARB, RASA2, RASD1, RASD2, RASGEF1C, RB1CC1, RBFOX1, RBFOX3, RBM14-RBM4, RBM4B, RBM5, RBM6, RC3H2, RCAN1, RCC1L, REEP1, RELL2, RELN, RELT, REN, RETN, RETNLB, RFC2, RFX3, RFX8, RGS16, RHCG, RHD, RHOBTB2, RHOT1, RHOT2, RIC8B, RIGI, RING1, RIPK3, RIPK4, RNF130, RNF157, RNPC3, RORA, RORB, RPL17, RPL17-C18orf32, RPL19, RPL4, RPS15, RPS27A, RPSA, RREB1, RRN3, RSKR, RUNX1, S100A7, S100B, SALL1, SAMD5, SARDH, SATB1, SATB2, SCAMP5, SCAPER, SCG2, SCGN, SCN1A, SCN2A, SCN8A, SCN9A, SCNN1B, SCNN1G, SCO1, SCO2, SCRN2, SCT, SDHB, SDK1, SEC11C, SELE, SELP, SEMA3F, SEMA5B, SEPSECS, SERPINA3, SERPINA7, SERPINB6, SERPINE1, SERPINI1, SETBP1, SETDB1, SH2B3, SH3GL2, SH3GL3, SHANK1, SHANK3, SHOC2, SIGMAR1, SIMC1, SIRT1, SKAP1, SKI, SKIDA1, SKP1, SLC10A1, SLC10A2, SLC11A1, SLC11A2, SLC12A1, SLC12A2, SLC12A3, SLC12A4, SLC12A5, SLC12A6, SLC12A7, SLC12A8, SLC13A3, SLC15A2, SLC17A6, SLC18A2, SLC19A2, SLC1A1, SLC1A2, SLC1A3, SLC22A1, SLC22A11, SLC22A2, SLC22A3, SLC22A4, SLC22A5, SLC22A6, SLC22A8, SLC25A13, SLC25A15, SLC25A37, SLC25A38, SLC26A3, SLC26A4, SLC2A1, SLC2A10, SLC2A13, SLC2A2, SLC2A3, SLC2A4RG, SLC30A8, SLC31A1, SLC31A2, SLC32A1, SLC33A1, SLC34A1, SLC35B4, SLC39A13, SLC39A8, SLC4A2, SLC4A8, SLC51A, SLC51B, SLC6A1, SLC6A15, SLC6A2, SLC6A3, SLC6A4, SLC7A5, SLC7A7, SLC9A3, SLCO1A2, SLCO1B1, SLCO1B3, SLCO2A1, SLCO2B1, SLCO3A1, SLCO4A1, SMAD2, SMAD3, SMAD4, SMAD6, SMAD9, SMARCA1, SMARCA5, SMARCC2, SMPD1, SMTN, SNAP25, SNAPC3, SNAPC5, SNCA, SNCAIP, SNCB, SNRNP48, SNX29, SOCS1, SOCS2, SOCS3, SOD1, SORCS3, SORL1, SOS1, SOX1, SP1, SP2, SPATA16, SPDYE1, SPG11, SPG7, SPI1, SPP1, SPRN, SPSB2, SPTAN1, SQSTM1, SRM, SRSF2, SSC4D, SSR1, SSR2, SST, SSTR1, SSTR2, SSTR5, STAT3, STAT5A, STAT5B, STAT6, STAU1, STK24, STK39, STMN2, STOML1, STRIT1, STUB1, STX1A, SULT1A1, SULT2A1, SUMO1, SYN1, SYN3, SYNJ1, SYP, SYT11, SYT12, SYT14, TAC1, TACR1, TAF1, TAF11, TAFA1, TAGLN, TANC2, TAPBP, TARDBP, TAX1BP1, TBC1D15, TBC1D17, TBK1, TBL2, TBP, TBPL1, TBR1, TBX1, TBX19, TBX20, TBX5, TBX6, TCERG1, TCF12, TCF20, TCF4, TDO2, TEAD3, TECPR2, TENM2, TERF1, TERT, TET2, TEX15, TEX29, TFAM, TFAP2A, TFAP2B, TFEB, TFF3, TGFB1, TGFB2, TGFB3, TGFBI, TGFBR1, TGFBR2, TGM1, TGM2, TH, THAP1, THBD, THBS1, THPO, THRB, THSD1, THSD4, TIMELESS, TIMP1, TIMP2, TIMP3, TIPIN, TJP2, TLN1, TLN2, TLR1, TLR2, TLR3, TLR4, TLR5, TLR6, TLR7, TM6SF2, TM9SF4, TMC5, TMEM106B, TMEM132E, TMEM161B, TMEM175, TMEM230, TMEM270, TMEM47, TMEM64, TMEM86B, TMUB2, TNF, TNFRSF1A, TNFRSF1B, TNFSF4, TNNI3K, TNXB, TOMM20, TOMM40, TOMM7, TOMM70, TOR1A, TP53, TPH1, TPH2, TPPP3, TPR, TPTEP2-CSNK1E, TRAIP, TRAP1, TREX1, TRH, TRIB2, TRIM50, TRIM73, TRIM74, TRMT112, TRPC3, TRPC7, TRPM6, TRPV1, TRPV3, TRPV5, TSPO, TTC36, TTF2, TTR, TUBB3, TUSC1, TUSC2, TUT1, TXN, TXNDC9, TXNRD2, TYK2, U2AF1, UBA7, UBE2K, UBE2L3, UBE2S, UBE2Z, UBE3A, UBE3B, UBQLN2, UBR5, UBTF, UCHL1, UCP1, UCP2, UGCG, UGT1A1, UGT1A3, UGT1A4, UGT1A9, UGT2B10, UGT2B15, UGT2B4, UGT2B7, ULK1, UMOD, UNC13A, UNC45A, UNC5D, UROD, UROS, USP17L24, USP30, USP4, USP49, USP53, UTP14C, VCAM1, VCAN, VCP, VDAC1, VDR, VIP, VMA22, VPS13A, VPS13B, VPS13C, VPS13D, VPS35, VPS37D, VPS72, VPS8, VRK2, VWC2L, VWF, WARS1, WDR27, WDR45, WDR6, WDR90, WFS1, WIPI1, WNK1, WNK2, WNK3, WNK4, XIAP, XK, XPO5, XPR1, YBX1, YBX3, YPEL4, YWHAB, YWHAG, YY1, ZBTB38, ZBTB9, ZDHHC13, ZDHHC17, ZDHHC21, ZFYVE26, ZFYVE9, ZIC3, ZMYND8, ZNF365, ZNF384, ZNF395, ZNF469, ZNF506, ZNF524, ZNF536, ZNF580, ZNF628, ZNF746, ZNF76, ZNF784, ZNF804A, ZNG1B, ZRSR2, ZWILCH, ZWINT

Column: ao6c07355_si_003.xlsx-Deletion_of_orthologues-Ganoderic_acid_B_Target
Genes (996): ABCB11, ABCB4, ABCB5, ABCB6, ABCB7, ABCB9, ABCC1, ABCC4, ABHD10, ABHD14B, ABHD16A, ABL1, ABO, ACADM, ACAT1, ACE, ACE2, ACOX1, ACP1, ACP3, ACSL1, ACSL3, ACSL4, ACSL5, ACSL6, ACVR1, ACVRL1, ADAM17, ADAM33, ADH1B, ADH1C, ADH5, ADK, ADORA3, ADRA1A, ADSS2, AFG2B, AGPAT1, AGPAT2, AGPAT5, AHCY, AHSG, AK1, AKR1B1, AKR1B10, AKR1C1, AKR1C2, AKR1C3, AKT2, AKT3, ALAD, ALB, ALDH2, ALDOA, ALK, ALKBH1, ALOX12, ALOX15, ALOX15B, ALOX5, AMD1, AMPD2, AMY1A, AMY1B, AMY1C, AMY2A, ANG, ANKRD44, ANP32A, ANP32B, ANPEP, ANXA5, APAF1, APCS, APEH, APOA2, APOB, APOBEC3F, APRT, AR, ARF1, ARF4, ARG1, ARG2, ARHGAP1, ARL5A, ARSA, ARSB, ASAH1, ASIC1, ASIC3, ATG4B, ATIC, ATOX1, ATP5PB, ATP6V1B1, ATP6V1B2, AURKA, AURKB, AZGP1, AZI2, B3GAT1, BACE1, BAG6, BCAP31, BCAT1, BCAT2, BCHE, BCKDHB, BCL11A, BCL2, BCL2L1, BCL2L10, BCL3, BCL6, BCL6B, BCL7A, BCL7B, BCL9, BHMT, BIRC2, BIRC3, BIRC7, BLK, BLVRB, BMP2, BMP7, BRAF, BRD2, BRD3, BRD4, BRF1, BRSK1, BST1, BTF3, BTK, C1R, C1S, CA1, CA12, CA2, CACNA1H, CACNA2D1, CACNB2, CANT1, CASP1, CASP2, CASP3, CASP7, CBL, CBLB, CBR1, CBS, CCKBR, CCL5, CCNA2, CCND1, CCNT1, CD19, CD1A, CD209, CD22, CD33, CD36, CD40, CD72, CD79B, CDA, CDC14B, CDC25A, CDC42, CDK1, CDK11A, CDK2, CDK4, CDK5R1, CDK6, CDK7, CDKN1A, CES1, CFB, CFD, CHAF1B, CHEK1, CHIA, CHIT1, CHP1, CHUK, CKB, CKMT1A, CKMT1B, CKS1B, CLEC4M, CLK1, CLTB, CMA1, CNBP, CNOT6L, CPB1, CPB2, CPN1, CRABP1, CRABP2, CRBN, CRYAA, CRYAB, CRYZ, CSK, CSNK1G2, CSNK2A1, CSTB, CTNNA1, CTNNB1, CTRB1, CTRC, CTSA, CTSB, CTSD, CTSF, CTSG, CTSK, CTSL, CTSS, CTSV, CUL1, CXADR, CXCL12, CXCR2, CXXC5, CYB5B, CYBA, CYBB, CYC1, CYP17A1, CYP19A1, CYP26A1, CYP26B1, CYP2C8, CYP2C9, CYP2J2, CYP4A11, CYP4F11, CYP4F2, CYP4F3, CYP51A1, CYRIB, CYSLTR1, DAO, DAPK1, DCK, DCLRE1B, DCPS, DCXR, DDC, DDR2, DDX39B, DDX6, DHFR, DHODH, DHX29, DNAJB11, DNAJB12, DNAJB6, DNASE2, DOT1L, DPEP1, DPP3, DPP4, DTD1, DTYMK, DUSP6, DUT, DYNLL2, ECE1, EDNRA, EDNRB, EEA1, EGFR, EHMT1, EHMT2, EIF3B, EIF4E, EIF4EBP1, EIF6, ELANE, ELOB, ELOC, ELOVL1, ELOVL2, ELOVL3, ELOVL4, ELOVL5, ELOVL6, ELOVL7, EP300, EPHA2, EPHB1, EPHB2, EPHB3, EPHB4, EPHB6, EPHX2, ERBB2, ERBB4, ERCC3, ERI1, ESR1, ESR2, ESRRA, ESRRB, ESRRG, EZH2, F10, F11, F13B, F2, F7, F8, F9, FA2H, FAAH, FAAH2, FABP1, FABP2, FABP3, FABP4, FABP5, FABP6, FABP7, FABP9, FADS1, FADS2, FANCF, FAP, FASN, FCGR2B, FCGR3B, FDFT1, FDPS, FECH, FEM1B, FFAR1, FFAR2, FFAR3, FFAR4, FGA, FGB, FGF1, FGFR1, FGFR2, FGG, FHIT, FIBP, FKBP1A, FKBP1B, FKBP3, FLNB, FLT3, FNIP1, FNTA, FNTB, FOLH1, FURIN, FYN, G6PD, GAA, GABARAP, GABARAPL1, GABARAPL2, GABBR1, GABBR2, GABRA1, GABRA2, GABRA3, GABRA4, GABRA5, GABRA6, GABRB1, GABRB2, GABRB3, GABRD, GABRG2, GABRR1, GABRR2, GAD1, GAD2, GALE, GAP43, GART, GATM, GBA1, GBA2, GBA3, GC, GCDH, GCGR, GCK, GCN1, GIGYF2, GLB1, GLO1, GLTP, GM2A, GMPR, GMPR2, GNPDA1, GOLT1B, GORASP2, GOT2, GP1BA, GPAT3, GPAT4, GPBAR1, GPI, GPR31, GPR35, GPR37, GPR37L1, GPRC5A, GPRC5B, GPRC5C, GRB2, GRIA2, GRIA3, GRIA4, GRIK1, GRIK2, GRIK3, GRIK5, GSK3B, GSR, GSTA1, GSTA3, GSTM1, GSTM2, GSTO1, GSTO2, GSTP1, GSTT2B, GSTZ1, GTF3C1, GZMB, H2AC21, H4C1, H4C11, H4C12, H4C13, H4C14, H4C15, H4C16, H4C2, H4C3, H4C4, H4C5, H4C6, H4C8, H4C9, HAAO, HACD2, HACD3, HADH, HAGH, HAO2, HAT1, HCAR1, HCAR2, HCAR3, HCK, HDAC1, HDAC10, HDAC11, HDAC2, HDAC3, HDAC4, HDAC6, HDAC8, HES1, HEXB, HGF, HIF1A, HINT1, HK1, HK2, HMGCR, HMMR, HMOX1, HNF4G, HNMT, HNRNPAB, HPD, HPN, HPRT1, HRAS, HSD11B1, HSD11B2, HSD17B1, HSD17B11, HSP90AA1, HSP90AB1, HSPA1A, HSPA1B, HSPA6, HSPA8, HSPB1, HTR1F, HTR3A, HTR3B, ID1, IDO1, IFNA6, IGF1, IGF1R, IKBKB, IKBKE, IKBKG, IL18RAP, IL2, IL4, IL4I1, IL5, IL6, IMPDH1, IMPDH2, ISG20, ITGA2, ITGA2B, ITGA4, ITGAL, ITGAM, ITGAV, ITGB1, ITGB2, ITGB3, ITGB7, ITK, ITPKA, ITPKB, IVD, JAK2, JAK3, KAT2A, KAT2B, KCNB1, KCNB2, KCNK17, KCNK3, KCNK4, KCNK5, KCNK9, KCNQ1, KDR, KIF11, KIT, KLRC1, KLRK1, KYAT1, LAMP2, LBR, LCK, LCN2, LDHB, LGALS2, LGALS3, LGALS7, LGALS7B, LGALS9C, LIN28B, LIPA, LNPEP, LPAR1, LPAR2, LPAR3, LPAR4, LPAR5, LPAR6, LTA4H, LTB4R, LTF, LY6E, LY75, LYN, LYZ, MAN1B1, MAN2B1, MAOA, MAOB, MAP1LC3B, MAP2K1, MAP4K2, MAPK1, MAPK10, MAPK12, MAPK14, MAPK3, MAPK8, MAPKAPK2, MARK2, MASP2, MAVS, MDH1, MDM2, ME2, MEP1A, MEP1B, MET, MFAP1, MGAM, MIF, MLNR, MMAB, MME, MMP10, MMP12, MMP13, MMP16, MMP2, MMP3, MMP7, MMP8, MMP9, MRPS18B, MS4A1, MT-ND6, MTAP, MTHFD1, MTOR, MYH10, MYH7, MYL12B, NAA60, NAAA, NAALAD2, NAGA, NAMPT, NANS, NCOR1, NCOR2, NCS1, NDST1, NDUFA5, NFKB1, NFKB2, NFKBIA, NFKBIE, NFRKB, NKRF, NMBR, NME1, NME2, NMNAT1, NMNAT3, NOS2, NOS3, NPBWR1, NPBWR2, NPC1L1, NPPA, NPR2, NQO1, NQO2, NR0B1, NR0B2, NR1H2, NR1H3, NR1H4, NR1I2, NR1I3, NR3C1, NR3C2, NSUN2, NT5M, NTRK1, NTRK2, OAT, OPRD1, ORM1, ORM2, OTC, OTUD7B, P2RY12, PADI4, PAH, PANK1, PANK2, PANK3, PAPSS1, PARK7, PARP1, PARP14, PARP15, PARP9, PCBP1, PCK1, PCSK6, PCTP, PDAP1, PDCD11, PDE2A, PDE3A, PDE3B, PDE4A, PDE4B, PDE4D, PDE5A, PDE6D, PDGFB, PDGFRB, PDHB, PDK2, PDPK1, PDS5B, PDYN, PELP1, PFKL, PGAM1, PGF, PGR, PHB2, PHKA2, PHKB, PHKG1, PHKG2, PIK3CA, PIK3CG, PIK3R1, PIM1, PIP4K2A, PIPOX, PITPNM1, PKLR, PLA2G10, PLA2G2A, PLAAT4, PLAT, PLAU, PLEKHA4, PLG, PLK1, PMS2, PNMT, PNP, PNPO, POLA1, POLB, POLI, POLR2B, PPARA, PPARD, PPARG, PPCDC, PPIA, PPIB, PPIP5K1, PPIP5K2, PPP1CA, PPP1CC, PPP2R2A, PPP2R5A, PPP2R5D, PPP3R1, PPP5C, PRAP1, PRDX2, PRDX5, PRDX6, PRKACA, PRKCA, PRKCB, PRKCH, PRKCQ, PRKD3, PROCR, PRRC2A, PRRC2C, PSAP, PSPH, PTGDR2, PTGER1, PTGER2, PTGER4, PTGES, PTGFR, PTK2, PTPA, PTPN1, PTPN11, PTPN2, PURB, PYGL, RAB11A, RAB5A, RAB9A, RAC1, RAD23B, RAF1, RALB, RAN, RAP2A, RARA, RARB, RARG, RBBP7, RBP4, REG1A, RELA, REN, RFK, RHOA, RIDA, RNASE2, RNASE3, RNASE4, RND3, RNPEP, RORA, RPL3, RPLP1, RPLP2, RPS6KA3, RPS6KA4, RPS6KB1, RPSA, RRM1, RRP1B, RTCB, RUNX1, RXRA, RXRB, RXRG, S100A9, S100B, S1PR2, SCARB1, SCD, SDS, SEC14L2, SEC22B, SEC23B, SELE, SERPINA6, SERPINE1, SETD2, SETD7, SHARPIN, SHBG, SHC2, SHMT1, SIAE, SIGLEC10, SIGLEC14, SIGLEC15, SIGLEC7, SIGLEC8, SIGLEC9, SKP2, SLC10A1, SLC10A2, SLC17A5, SLC1A1, SLC1A2, SLC1A3, SLC1A4, SLC1A5, SLC22A9, SLC23A1, SLC23A2, SLC27A1, SLC27A2, SLC27A4, SLC27A5, SLC35A1, SLC35B2, SLC36A1, SLC38A1, SLC38A2, SLC38A7, SLC3A2, SLC43A1, SLC6A14, SLC6A15, SLC6A19, SLC7A1, SLC7A11, SLC7A3, SLC7A5, SLC7A8, SLC9B2, SLCO2B1, SMARCB1, SMARCD2, SMPD1, SMYD2, SMYD5, SNRPB, SNRPB2, SOD2, SORD, SORT1, SOS1, SPR, SPTSSB, SQSTM1, SRC, SRD5A2, SRM, SSB, ST6GAL1, STAT1, STRA6, STS, STT3B, SULT1A1, SULT1E1, SULT2A1, SULT2B1, SUN2, SYK, TAB3, TAC3, TACC3, TACR3, TAF1B, TANK, TAOK1, TAOK2, TAOK3, TAP1, TAP2, TAS2R1, TAS2R10, TAS2R13, TAS2R14, TAS2R7, TAS2R8, TAS2R9, TBCB, TBK1, TBXAS1, TCF12, TEK, TGFB2, TGFBR1, TGM3, THRA, THRB, TK1, TMT1A, TNF, TNFRSF13C, TNFRSF17, TNFSF11, TNFSF13B, TNK2, TNNC1, TPH1, TPI1, TPSB2, TRA2B, TRAF3IP2, TRAPPC3, TRDMT1, TREM1, TTPA, TTR, TUBA1A, TUBA3C, TUBB4B, TYMP, TYMS, TYRP1, UAP1, UBASH3B, UBB, UBE2B, UBE2L6, UCK2, UGT1A4, UGT2B4, UQCR10, UQCRB, UQCRC1, UQCRC2, VAPB, VDR, VEGFB, VHL, VTN, WARS1, WAS, WDHD1, XIAP, YARS1, YBX1, YIF1B, YTHDC1, ZAP70

Column: ao6c07355_si_003.xlsx-Deletion_of_orthologues-Intersection_target
Genes (228): ABCB11, ABCB4, ABCB6, ABCB7, ABCC1, ABCC4, ABHD10, ABHD14B, ABL1, ACE, ACE2, ACVRL1, ADRA1A, ALAD, ALB, AMD1, ANPEP, AR, ARG1, ARG2, ARSA, ASAH1, ATOX1, B3GAT1, BACE1, BCKDHB, BCL2, BCL2L1, BCL7A, BCL7B, BLVRB, BMP2, BTK, C1S, CA2, CACNA1H, CACNA2D1, CASP1, CASP3, CBLB, CBS, CCL5, CD36, CDK4, CHAF1B, CNBP, CTSB, CTSD, CTSL, CUL1, CXCR2, CYP19A1, CYP26A1, CYP2C8, CYP2C9, CYP51A1, DDC, DHFR, DNAJB6, EHMT1, EP300, ESR1, EZH2, F2, F9, FA2H, FAAH, FABP2, FABP6, FDFT1, FECH, FFAR1, FLT3, FURIN, G6PD, GABARAP, GABARAPL1, GABARAPL2, GABBR2, GABRA1, GABRA2, GABRA3, GABRA4, GABRA5, GABRA6, GABRB2, GABRB3, GABRD, GABRG2, GAD1, GAD2, GALE, GBA1, GBA2, GCK, GIGYF2, GLB1, GM2A, GP1BA, GPBAR1, GPR37, GPRC5B, GRIA2, GRIA3, GRIA4, GRIK1, GRIK2, GRIK3, GRIK5, GSK3B, GSR, GZMB, HAAO, HDAC1, HDAC3, HEXB, HIF1A, HMGCR, HMOX1, HNMT, HPD, HSPA8, HSPB1, HTR1F, HTR3A, IDO1, IFNA6, IGF1, IL2, IL4, IL6, ITGA2B, ITGAM, ITGB3, JAK2, JAK3, KAT2B, KCNB2, KCNK3, KIT, LIN28B, LY75, MAOA, MAOB, MAP2K1, MDH1, MMAB, MMP12, MMP2, MMP3, MMP9, MTOR, MYH7, NCOR1, NFKB1, NOS2, NOS3, NPPA, NQO2, NR0B2, NR1H4, NR1I2, NR1I3, NR3C1, NR3C2, NSUN2, NTRK1, NTRK2, OPRD1, ORM1, OTC, PAH, PANK2, PARK7, PARP1, PDE2A, PDE4B, PDGFB, PDHB, PDYN, PHB2, PKLR, PLAT, POLA1, POLI, PPARA, PPARG, PPIA, PPIP5K2, PSAP, PSPH, PTPA, RARB, REN, RORA, RPSA, RUNX1, S100B, SELE, SERPINE1, SLC10A1, SLC10A2, SLC1A1, SLC1A2, SLC1A3, SLC6A15, SLC7A5, SLCO2B1, SMPD1, SOS1, SQSTM1, SRM, SULT1A1, SULT2A1, TBK1, TCF12, TGFB2, TGFBR1, THRB, TNF, TPH1, TTR, UGT1A4, UGT2B4, VDR, WARS1, XIAP, YBX1
